Paper: PMC12843554
Gene lists read by software from the paper's tables and supplementary files (Rummagene). Names were converted to human gene symbols, whatever the organism studied; row order is not kept.

Column: pone.0340493.s003.xlsx-Supplemental_Table_3-Protein
Genes (630): A2M, ACP5, ACY1, ADAM9, ADAMTS1, ADAMTS13, ADAMTS15, ADAMTS4, ADAMTS5, ADM, AFM, AGER, AGR2, AGT, AHSG, AK1, AKT2, ALB, ALCAM, ALDOA, AMH, AMN, ANGPT1, ANGPT2, ANGPTL3, ANGPTL4, ANK2, ANXA1, APCS, APOD, APOM, AREG, ASAH2, ASGR1, ATP5F1B, AURKA, AZU1, B2M, BCAM, BDNF, BGN, BIRC3, BIRC5, BIRC7, BMP1, BMP10, BMPER, BOC, BRF1, BSG, BST1, BTC, C1R, C2, C3, C5, C6, C7, C9, CA1, CA10, CA3, CA4, CA6, CA9, CALR, CAMK1D, CAMK2B, CAPG, CAST, CAT, CBX5, CCDC80, CCL1, CCL11, CCL13, CCL14, CCL16, CCL18, CCL2, CCL21, CCL23, CCL24, CCL25, CCL27, CCL28, CCL3, CCL8, CCN4, CCN6, CD109, CD177, CD200R1, CD226, CD274, CD300C, CD38, CD4, CD48, CD55, CD63, CD70, CD80, CD84, CDH1, CDH3, CDH5, CDH6, CDON, CEBPB, CFC1, CFD, CFHR5, CFI, CHI3L1, CHKB, CHL1, CHRDL1, CHST2, CHST6, CKAP2, CKB, CKM, CLEC11A, CLEC4M, CLEC7A, CLU, CMPK1, CNTF, CNTFR, CNTN2, CNTN4, CNTN5, COL18A1, COLEC12, COMMD7, COTL1, CPE, CRELD1, CRP, CSF1, CSF1R, CSF2, CSF3, CSF3R, CSNK2A1, CSRP3, CST3, CST7, CTSA, CTSB, CTSC, CTSD, CTSF, CTSG, CTSS, CTSV, CTSZ, CXCL1, CXCL12, CXCL13, CXCL16, CXCL5, CXCL6, CXCL8, CYCS, DCN, DCTN2, DCTPP1, DDR2, DHH, DKK4, DKKL1, DLL1, DLL4, DPT, DSC3, DSG1, ECE1, EDA, EDA2R, EEF1B2, EFNA3, EFNB2, EFNB3, EGFR, EIF4G2, EIF4H, EIF5A, ELANE, ENG, ENO1, ENTPD1, ENTPD5, EPB41, EPHA1, EPHA2, EPHA3, EPHB2, EPHB4, EPO, EPOR, EPS15L1, ERAP1, ERBB2, ERBB3, ERBB4, ESAM, ESM1, ETHE1, F10, F11, F5, F9, FABP3, FAM107B, FAM3B, FAP, FAS, FCER2, FCGR1A, FCN1, FETUB, FGF1, FGF17, FGF19, FGF20, FGF23, FGF5, FGF7, FGF9, FGG, FGR, FLRT1, FLRT2, FLRT3, FLT4, FN1, FRZB, FST, FSTL1, FSTL3, FTCD, FUT3, GDF11, GDF15, GDF2, GDF9, GFRA1, GFRA2, GFRA3, GHRL, GNLY, GNS, GOT1, GP6, GPC2, GPC5, GPC6, GPD1, GPI, GPNMB, GRB2, GREM1, GRN, GSTP1, GZMA, H1-2, H2AC25, H2AZ1, H2BC21, H3C1, HAMP, HAPLN1, HAVCR2, HDAC8, HDGFL2, HEMK2, HIBADH, HJV, HK1, HK2, HMGN1, HMOX2, HP, HRG, HS6ST1, HSP90AB1, HSPA1A, HSPA8, HTRA2, IBSP, ICAM2, ICAM3, ICAM5, ICOS, ICOSLG, IDE, IDUA, IFNA2, IFNAR1, IFNGR1, IFNL1, IFNL2, IGF1R, IGF2R, IGFBP1, IGFBP2, IGFBP4, IGFBP5, IGFBP6, IL10RB, IL13, IL15RA, IL16, IL17A, IL17B, IL17F, IL18BP, IL18R1, IL18RAP, IL1B, IL1R1, IL1RN, IL2, IL20RA, IL23R, IL24, IL25, IL2RG, IL33R, IL34, IL36A, IL36R, IL37, IL3RA, IL4, IL5RA, IL6, IL6R, IL6ST, INHBA, INS, INSR, ISLR2, JAG1, JUN, KAT6A, KDR, KIRREL3, KIT, KLK12, KLK13, KLK14, KLK3, KLK7, KLKB1, KLRF1, KNG1, KPNA2, KRAS, KRT18, L1CAM, LAG3, LAYN, LBP, LCMT1, LCN2, LCORL, LDHB, LGALS2, LGALS3, LGALS3BP, LGALS7, LGMN, LIFR, LIN7B, LMAN2, LPO, LRIG3, LRP1B, LRRK2, LRRTM1, LSAMP, LTBP4, LTBR, LYN, LYPD3, LYVE1, MAP2K1, MAP2K2, MAP2K4, MAPK12, MAPK13, MAPK14, MAPK3, MAPKAPK3, MATK, MATN2, MATN3, MB, MBL2, MCL1, MDH1, MED1, MET, MFRP, MIA, MICA, MICB, MMP10, MMP17, MMP2, MMP8, MMP9, MRC1, MRC2, MSR1, MST1R, MSTN, MYBPC1, NAAA, NAMPT, NAPA, NCAM1, NCR2, NCR3, NEGR1, NID1, NID2, NLGN4X, NME2, NMT1, NOG, NOTCH1, NPPA, NPPB, NRCAM, NRG4, NRP1, NRXN3, NTRK1, NTRK2, NTRK3, NUDCD3, OCIAD1, OLFM4, OLR1, OMD, OPCML, OSM, P4HB, PA2G4, PAK3, PAPPA, PCSK7, PDE11A, PDE1A, PDE2A, PDE4D, PDE5A, PDGFC, PDGFRA, PDIA3, PECAM1, PEX5, PFDN5, PGAM1, PGD, PGF, PGK1, PGM1, PIK3CG, PLA2G1B, PLA2G2A, PLA2G7, PLAT, PLAU, PLAUR, PLCG1, PLG, PON1, POR, POSTN, PPA1, PPIB, PPP3R1, PPY, PRDX1, PRKACA, PRKCD, PRKCI, PRKCZ, PRL, PROC, PROS1, PRSS2, PRSS27, PRTN3, PSMA1, PSMD7, PSME1, PSPN, PTHLH, PTK2, PTK6, PTN, PTPN1, PTPN11, PYY, RAC3, RAD51, RASA1, RB1, RBM39, RBP4, REG1A, REG4, RELT, REN, RETN, RGMA, ROBO2, ROR1, RPS3A, RPS6KA5, RSPO4, RTN4R, RXFP1, S100A12, S100A4, S100A6, SAA1, SCARB2, SCARF1, SECTM1, SELP, SEMA3A, SEMA5A, SEMA6B, SERPINA1, SERPINA10, SERPINA3, SERPINA4, SERPINA5, SERPIND1, SERPINE1, SERPINE2, SERPING1, SET, SHC1, SHH, SLITRK1, SMAD3, SOD2, SOST, SPARCL1, SPHK2, SPINT1, SPINT2, SPOCK1, SPON1, SPP1, SRC, STAB2, STAT3, STC1, STIP1, STK17B, SYNCRIP, TACSTD2, TEK, TF, TFPI, TGFB1, TGFB3, TGFBI, THBS1, THBS2, THPO, TIMP1, TIMP2, TLR2, TNC, TNFAIP6, TNFRSF10B, TNFRSF10D, TNFRSF13C, TNFRSF17, TNFRSF1A, TNFRSF1B, TNFRSF21, TNFRSF6B, TNFRSF8, TNFRSF9, TNFSF11, TNFSF12, TNFSF13B, TNFSF18, TNNI2, TNNI3, TNNT2, TOP1, TP53, TPM1, TPM2, TPO, TSLP, TYRO3, UBE2N, UNC5C, USP25, VAV1, VCAM1, VEGFA, VEGFC, VEGFD, VIP, VWF, WFIKKN1, WNK3, WNT7A, XPNPEP1, XRCC6, YES1, YWHAE, YWHAQ, YWHAZ, ZAP70, ZNRF3
